Source: Rummagene, which extracts columns of genes from supplementary tables. Genes are given as human symbols even where the study used another organism, and not in the table's order.

Genes (17): SMURF1, SLC22A3, MTCL1, BNIP3L, TP53INP2, MAP1LC3A, ULK1, GABARAPL1, QSOX1, WIPI1, LIX1L, RAB33A, TP53INP1, ABL2, SRPX, TAB3, SESN2
Column: cells-11-02385.nxml--Gene_Name
Caption: was chosen for further exploration as it was related to both autophagy and EMT (**Table 1**)  Autophagy-related genes in TGF-β2-treated HLE cellsRAB33AWIPI1MAP1LC3ATP53INP2TP53INP1MTCL1LIX1LSRPXSLC22A3SMURF1SESN2GABARAPL1ABL2ULK1TAB3BNIP3LQSOX1

Paper: PMC9368444
